Paper: PMC7850984
Source: Rummagene, which extracts columns of genes from supplementary tables. Genes are given as human symbols even where the study used another organism, and not in the table's order.

Column: fphar-11-622046.nxml--Gene_symbol
Caption: interrelated protein targets as candidates for further research by combining the above three databases (**Table 2**)  Interrelated protein target informationMAPK8STSESR1ESR2PTGS1PTGS2AhRAPOA2PIM1F7CSNK2A1
Genes (10): APOA2, CSNK2A1, ESR1, ESR2, F7, MAPK8, PIM1, PTGS1, PTGS2, STS
